Gene lists read by software from the paper's tables and supplementary files (Rummagene). Names were converted to human gene symbols, whatever the organism studied; row order is not kept.

Genes (11): CCR5, XRCC1, MDM2, TP53, HLA-G, CYP2E1, TYMS, UCP2, IL4, ACE2, IL1A
Column: 41231_2022_Article_116.nxml--GENE
Caption: Seventeen genetic variants, INDEL, and SNP, in immune-related genes were investigated (Table **2**)  Description of polymorphisms analyzedACE2CCR5SGSM03CYP2E1HLA-GIL1AIL4MDM2TP53TYMSUCP2UGT1A1aXRCC1MiR-146ªMIR-499MiR-196a2MiR-149

Paper: PMC9092330
